Paper: PMC13753768
Source: Rummagene, which extracts columns of genes from supplementary tables. Genes are given as human symbols even where the study used another organism, and not in the table's order.

Column: Supplementary_file_1.docx-6-Gene_name
Genes (36): ADAMTS6, ANGPT1, ANGPT2, ANPEP, BSG, CAV1, CD34, CDH5, CLDN5, DAG1, EDN1, ENG, ESAM, F11R, HP, ICAM1, ITIH4, JUP, MCAM, MFSD2A, MMRN2, OCLN, PDGFA, PDGFB, PGP, PLVAP, PODXL, SELE, SMOC2, SNAI2, TAGLN2, TEK, TJP1, TJP2, VEGFC, VWF
